Paper: PMC9790079
Gene lists read by software from the paper's tables and supplementary files (Rummagene). Names were converted to human gene symbols, whatever the organism studied; row order is not kept.

Column: v1.xml-Table_3-Enzymes
Genes (15): EIF3A, FMR1, HNRNPA1, HNRNPA2B1, HNRNPC, IGF2BP2, IGF2BP3, LRPPRC, PRRC2A, SND1, YTHDC1, YTHDC2, YTHDF1, YTHDF2, YTHDF3
